Paper: PMC3251919
Source: Rummagene, which extracts columns of genes from supplementary tables. Genes are given as human symbols even where the study used another organism, and not in the table's order.

Column: v1.xml-Table_1-Gene
Genes (9): ABCC2, CYP1A2, CYP2B6, CYP2C19, CYP2D6, CYP3A4, CYP3A5, NAT1, UGT1A1

Column: v1.xml-Table_2-Gene
Genes (6): COMT, DRD2, HMGCR, LDLR, OPRM1, TPH2
